Source: Rummagene, which extracts columns of genes from supplementary tables. Genes are given as human symbols even where the study used another organism, and not in the table's order.

Genes (994): A2M, AACS, ABCA1, ABCA4, ABCC8, ABCD1, ABCG1, ABHD2, ABI3BP, ACADS, ACAT1, ACE, ACE2, ACOT7, ACOX1, ACP5, ACSL1, ACTA1, ACTN1, ACYP2, ADA, ADAM12, ADAM8, ADAMTS1, ADAMTS4, ADAMTS9, ADAR, ADCY1, ADCYAP1R1, ADGB, ADGRA1, ADIPOR2, AGT, AGTR1, AHSG, AKAP12, AKAP9, AKR1B1, AKT1, AKT2, ALB, ALCAM, ALDH1A1, ALDH2, ALDH3A1, ALOX5AP, ANGPT2, ANGPTL1, ANGPTL2, ANGPTL4, ANGPTL7, ANKRD10, ANKRD2, AOX1, APAF1, APIP, APLN, APOA4, APOB, APOC1, APOC2, APOC3, APOE, APOH, APOM, AQP1, AQP2, AQP3, AQP9, AREG, ARG1, ARHGAP45, ARID3A, ARL2BP, ARRB1, ART5, ASNS, ASPN, ATF6, ATG7, ATP1A1, ATP1A3, ATP2B4, ATP8A2, AURKB, B3GALT2, BATF2, BAX, BCAT1, BCL2, BCL2L11, BECN1, BLTP3B, BMAL1, BMP2, BRAF, BRK1, BST2, BUB1, BUB1B, C1QTNF7, C1QTNF9, C1R, C1S, C2, C4A, C4B, C4BPA, C4BPB, C5, C5AR1, C7, C8A, C8B, C9, CACNA1C, CACNA1I, CALCA, CAMK2B, CAMK2G, CAMP, CAPN2, CAPN6, CARMIL2, CASP1, CASP12, CASP3, CASP8, CASP9, CAST, CAT, CBARP, CBLIF, CCDC180, CCDC68, CCL2, CCL20, CCL21, CCL24, CCL3, CCL5, CCL8, CCN1, CCN2, CCN4, CCNA2, CCNB1, CCND1, CCNJL, CCR1, CCR2, CCR5, CCR9, CD101, CD14, CD200, CD200R1, CD300LB, CD36, CD40LG, CD44, CD5, CD53, CD5L, CD80, CD8A, CD93, CDC20, CDC42BPB, CDC45, CDCA2, CDH20, CDK1, CDK6, CDKN2A, CEACAM4, CELSR1, CEMIP2, CENPE, CENPF, CEP55, CERT1, CFAP157, CFB, CFH, CFHR1, CFHR2, CFI, CFL1, CHCHD1, CHI3L1, CHRDL1, CHRDL2, CHST1, CHST11, CKAP2L, CLCF1, CLEC11A, CLEC3B, CLEC4D, CLEC4E, CLEC5A, CLEC7A, CLU, CMPK2, CNN1, CNP, CNR2, COA6, COG2, COL11A1, COL12A1, COL14A1, COL18A1, COL1A1, COL1A2, CORO1A, CPAMD8, CPNE6, CPT2, CR1, CRELD2, CRP, CRYL1, CRYZ, CSF2, CSF2RB, CSF3R, CTNNBIP1, CTSG, CWF19L1, CXCL1, CXCL10, CXCL12, CXCL17, CXCL2, CXCL3, CXCL5, CXCL8, CXCL9, CXCR2, CXCR6, CYBB, CYP26B1, CYP27B1, CYP7A1, CYS1, CYTIP, DBP, DCUN1D2, DDC, DDIT3, DDN, DECR1, DEFA5, DERL3, DGKB, DHDH, DHRS9, DHX58, DIAPH3, DKK3, DLG2, DLGAP5, DNER, DRD1, DTX3L, DUSP6, ECEL1, ECM2, EDA, EDIL3, EDN1, EDNRA, EDNRB, EEF1A1, EFHD2, EFNB3, EGFL6, EGFR, EGLN1, EGR2, EIF2AK2, EIF2AK3, ELANE, ELAVL4, EMB, EMC3, EME1, EMP1, ENO1, ENO2, ENO4, ENPP3, ENTPD7, EPCAM, EPHX1, EPHX2, EPSTI1, ERCC1, EREG, ERN1, ERO1A, ERP27, ERRFI1, ESYT2, F10, F12, F13A1, F13B, F2, F2RL2, F5, F9, FADD, FAM111A, FAM167A, FAM184B, FAM81A, FAS, FASN, FBL, FBLN1, FBXO32, FBXO39, FBXW10, FCAR, FCGR2A, FCGR2B, FCGR3A, FCRL2, FERMT3, FETUB, FFAR2, FGA, FGD3, FGF11, FGF12, FGF2, FGF21, FGF23, FGF9, FGL1, FGL2, FGR, FHAD1, FHL1, FHOD3, FJX1, FLNC, FLRT1, FN1, FNDC1, FOSB, FOSL1, FOSL2, FOXM1, FOXO3, FOXP3, FRMD3, FST, FSTL3, GABRB2, GADD45G, GALM, GALNT14, GALNT3, GAPDH, GAR1, GBP2, GBP3, GBP4, GBP5, GBP6, GBP7, GC, GDF15, GDF6, GJA1, GJA5, GJB2, GLIPR1, GLRX, GMFG, GNAT1, GNG12, GPLD1, GPR155, GPR157, GPRC5A, GPRIN3, GPSM3, GPT, GREM1, GSN, GSTM1, GSTO1, HAMP, HAS1, HAVCR2, HBEGF, HCAR2, HCN2, HCRTR1, HDAC4, HDAC5, HDGF, HELZ2, HERC6, HES2, HEY1, HIF1A, HILPDA, HINT1, HJV, HMGB1, HMGB2, HMGCR, HMMR, HMOX1, HNRNPAB, HR, HSD11B1, HSH2D, HSP90B1, HSPA13, HSPA1A, HSPA5, HSPB1, HSPD1, HSPH1, IARS1, ICAM1, ICAM2, ICAM5, IER2, IER5, IFFO1, IFI35, IFI44, IFI44L, IFIH1, IFIT1, IFIT2, IFIT3, IFITM10, IFNA1, IFRD1, IGDCC4, IGFBP3, IGFBP5, IGFBP6, IGSF6, IKBKE, IL10, IL11, IL13, IL17A, IL17RA, IL18, IL18RAP, IL1A, IL1R2, IL1RN, IL22, IL22RA2, IL36R, IL4, IL5, IL6, INHBA, INHBB, IRF5, IRF6, IRF7, IRF9, IRGM, IRS1, ISG15, ISG20, ITGA2, ITGAD, ITGAM, ITGAX, ITGB2, ITGB7, ITGBL1, ITIH3, ITIH4, JAK2, JAML, JUN, JUND, KCNA3, KCNH2, KCNJ11, KCNK6, KCNQ3, KDR, KEAP1, KIF11, KIF20A, KIF21B, KIF23, KIF4A, KIT, KLF13, KLF4, KLF5, KLHDC8B, KLRK1, KNG1, KNSTRN, KRT33B, KRT4, KRT7, KRT75, KY, LAMTOR1, LAPTM5, LBP, LCAT, LCN2, LDHA, LDHB, LDLR, LEP, LGALS3BP, LGALS9, LHX6, LIF, LIG4, LILRB2, LILRB4, LIN28B, LITAF, LMBRD2, LMCD1, LONRF2, LPA, LPCAT2, LPO, LRG1, LRP8, LRRC10, LRRC14B, LRRC4, LRTM2, LSAMP, LSP1, LTB4R, LTBP2, LUM, LY6E, MAB21L3, MAF, MAFF, MALL, MAN1A2, MAP1LC3A, MAP2K5, MAP3K5, MAP3K6, MAP3K9, MAPK8, MAPK9, MARK1, MASP2, MATK, MAVS, MCEMP1, MCTP2, MDFI, MECOM, MECP2, MED1, MERTK, METTL1, MFN2, MGAM, MGP, MIF, MITD1, MKI67, MLKL, MLLT11, MME, MMP12, MMP2, MMP8, MMP9, MPO, MPZL2, MRTO4, MS4A6E, MS4A7, MSN, MSR1, MT-CO1, MT-CO2, MT2A, MTG1, MTOR, MTPN, MTSS1, MUC5AC, MUC5B, MUSTN1, MX1, MX2, MXD1, MXD4, MYBPHL, MYC, MYD88, MYH4, MYH6, MYL1, MYL11, MYL4, MYL7, MYO1G, MYOM3, NAB2, NAMPT, NAPSA, NCAPH, NCF4, NCR3, NDC80, NDRG1, NEBL, NECTIN4, NET1, NFATC4, NGF, NIBAN2, NKRF, NLRC5, NLRP12, NLRP3, NME1, NME2, NOCT, NOP2, NOTCH1, NOTCH2, NOX1, NOX4, NPAS2, NPM1, NPPA, NPPB, NPTX1, NQO1, NR1D2, NR3C2, NR4A3, NR5A2, NRF1, NSD3, NUCB2, NUDT12, NUDT6, NUDT9, OAF, OAS2, OASL, OGN, OLR1, OSCAR, OSM, OTULINL, PADI4, PAK1IP1, PAQR3, PARP10, PARP12, PARP14, PARP9, PARPBP, PBK, PCDHA11, PCLAF, PCNA, PCSK1, PCSK9, PDCD4, PDK1, PDPN, PDPR, PECAM1, PER2, PER3, PERM1, PEX1, PFKP, PGAM1, PGF, PGK1, PGLS, PGLYRP1, PGLYRP2, PHB2, PHF24, PHLPP1, PI16, PIK3IP1, PIK3R5, PIMREG, PIN4, PIRT, PKM, PLA2G7, PLAT, PLAU, PLAUR, PLG, PLK1, PLK3, PLVAP, PMAIP1, PMEPA1, PML, POLR1G, POLR3G, PON1, PPAN, PPARA, PPARGC1A, PPID, PPL, PPM1E, PPP1R3A, PPP2R3A, PRAM1, PRELID3B, PRG4, PRKCE, PRKG1, PRND, PROCR, PROS1, PROZ, PRR3, PRR5L, PRRC2A, PRRT2, PRTN3, PSMA1, PSMB8, PSTPIP1, PTEN, PTGER2, PTGES, PTGS2, PTPN1, PTPN3, PTPRC, PTPRD, PTPRN, PTX3, PUM3, PVR, PYGL, QKI, RAB44, RACGAP1, RAI14, RAPGEF3, RARRES1, RASAL3, RASGRP4, RASSF5, RBFOX1, RBM15B, RCAN1, RCL1, REG3G, RGS14, RGS16, RIGI, RIPK1, RIPK3, RNASE4, RND1, RNF207, RNF213, RNF31, ROS1, RPGRIP1, RPP38, RRAGD, RRP12, RSAD2, RTP4, RUBCNL, RUFY4, RUNX1, RXRG, S100A6, S100A8, S100A9, S1PR4, SAMD9, SCAP, SCARA5, SCIMP, SCN4B, SCN5A, SCOC, SDC1, SDC4, SELENOP, SELL, SELP, SEMA3F, SEMA4A, SEMA6B, SENP7, SERPINA10, SERPINB10, SERPINE1, SERPING1, SERPINI1, SESN2, SFRP2, SGMS2, SGSM2, SH2B2, SH2D5, SH3BGRL, SH3RF3, SHCBP1, SIGLEC1, SIGLEC5, SIRT1, SIRT3, SLC16A3, SLC1A1, SLC1A5, SLC23A2, SLC25A34, SLC25A36, SLC2A1, SLC2A12, SLC2A3, SLC2A4, SLC43A2, SLC4A1, SLC6A8, SLC7A1, SLC7A11, SLC7A5, SLC7A8, SLFN5, SLN, SLPI, SMAD1, SMAD3, SMAD7, SMARCA4, SMCO1, SMN1, SMOX, SOAT1, SOCS3, SOD1, SOD2, SOD3, SORD, SP1, SP100, SP110, SPATS2L, SPP1, SPP2, SPRED3, SPRR1A, SPRY4, SPTA1, SRRM4, SSC5D, SSPN, ST13, STAT1, STAT2, STAT3, STC1, STIM1, STK10, STK35, STMN1, SYAP1, SYT12, SYT14, TACC1, TANC2, TAP1, TAP2, TAPBP, TARM1, TBC1D25, TBXAS1, TCAIM, TCEAL7, TEF, TENM3, TES, TFAM, TFF2, TFPI, TFPI2, TG, TGFB1, TGFB2, TGIF1, THBS1, TIAM1, TIMP1, TIMP2, TIMP3, TLR2, TLR3, TLR4, TMEM151A, TMEM154, TMEM156, TMEM182, TMEM196, TMEM82, TMPRSS2, TNF, TNFRSF12A, TNFRSF1A, TNFSF10, TNFSF13B, TNFSF15, TNFSF18, TNNI3, TNNT2, TOP2A, TOR2A, TP53, TPI1, TPT1, TPX2, TREM1, TRIB3, TRIM21, TRIM34, TRIM7, TROAP, TTC9, TTLL7, TUBA4A, TUBB1, TUBB2B, TUBB6, TUG1, TXLNB, TXNDC16, TYROBP, UBA7, UBASH3B, UBD, UBE2D2, UBE2F, UBE2L6, UCHL3, UCK2, UGDH, URGCP, USP18, UTS2R, VARS2, VCAM1, VCAN, VEGFA, VIPR2, VSIR, VTN, WDTC1, WNT5A, WSB1, XAF1, XBP1, XIRP1, XIRP2, ZBP1, ZFAND2A, ZKSCAN1, ZNFX1, ZNRF2
Column: table5.xlsx-Table_S5-Unnamed_4
Caption: Click here for additional data file

Genes (354): A2M, ABCA1, ACTA1, ACTN1, ADAM8, ADAR, ADCY1, AGT, AHR, AHSG, AKAP9, AKR1C3, AKT2, ALB, ANXA1, APLN, APOA1, APOA2, APOA4, APOB, APOE, APOH, APOM, AR, ARAF, ARG1, ARRB1, ASB10, ASB12, ASB15, ASB18, ASB2, ASB9, ATG7, AURKB, BCL2L11, BECN1, BMP2, BRAF, BST2, BUB1, BUB1B, C3, C4A, C4B, C5, C5AR1, C8A, CACNA1C, CACNA1D, CACNA1S, CACNB2, CACNB3, CAMK2B, CAMP, CASP3, CASP8, CASP9, CAT, CCK, CCL2, CCL20, CCL21, CCL3, CCL5, CCN1, CCN2, CCNA2, CCNB1, CCND1, CCR1, CCR2, CCR5, CCR9, CD14, CD177, CD36, CD44, CD53, CD80, CD93, CDC20, CDC45, CDCA2, CDH2, CDK1, CDKN2A, CENPE, CENPF, CEP55, CHI3L1, CHRDL1, CHRM2, CKAP2L, CLEC4D, CLEC5A, CLU, CNR1, CNR2, COL1A1, COL1A2, CP, CPB2, CRP, CTSG, CXCL1, CXCL10, CXCL2, CXCL3, CXCL5, CXCL8, CXCL9, CXCR2, CXCR6, CYBA, CYBB, CYP19A1, CYP1A1, CYP2E1, CYP7A1, DHX58, DLGAP5, DTX3L, EGFR, EIF2AK2, ELANE, ENO1, ESR1, F13A1, F13B, F2, F2RL2, F5, FADD, FBXO32, FBXO40, FBXW10, FCAR, FCGR2A, FERMT3, FGA, FGB, FGF23, FGFR3, FGG, FN1, FOXM1, FOXP3, FSTL3, FTCD, GAPDH, GBP2, GC, GNB3, GNG12, GPSM3, HCAR2, HCAR3, HELZ2, HERC6, HIF1A, HMGB1, HMMR, HMOX1, HP, HPGDS, HPX, HRC, ICAM1, IFI35, IFI44, IFI44L, IFIH1, IFIT1, IFIT2, IFIT3, IGFBP3, IGFBP5, IL10, IL13, IL18, IL1B, IL4, IL5, IL6, IRF5, IRF7, IRF9, IRS1, ISG15, ISG20, ITGA2, ITGAL, ITGAM, ITGAX, ITGB2, ITGB3, ITGB7, ITIH3, JAK2, KEAP1, KIF11, KIF20A, KIF23, KIF4A, KIT, LAMTOR1, LCAT, LCN2, LDHA, LDLR, LEP, LILRB2, LPA, LPL, LTF, MAP2K7, MAVS, MCEMP1, MED1, MGAM, MKI67, MMP2, MMP8, MMP9, MPO, MTHFR, MTOR, MX1, MX2, MYC, MYD88, NCAPH, NCOA1, NCOA2, NDC80, NFKB1, NGF, NLRP3, NOTCH1, NR1H4, NR3C1, OAS2, OASL, OLR1, OPRK1, ORM1, OSCAR, PARP12, PBK, PCNA, PCSK9, PENK, PF4, PGR, PIK3CA, PIK3R1, PKLR, PKM, PLAU, PLAUR, PLD1, PLG, PLK1, PML, PON1, PPARA, PPP1CC, PPP2CA, PPP2CB, PRKCA, PRKCB, PROC, PROS1, PSMA1, PSMB8, PTEN, PTGS2, PTPRC, PTX3, RAB44, RACGAP1, RETN, RIGI, RIPK1, RNF213, RNF34, RPS27A, RSAD2, RTP4, RXRA, S1PR4, SDC1, SDC4, SELL, SELP, SERPINA1, SERPINA10, SERPIND1, SERPINE1, SERPINF2, SERPING1, SHCBP1, SIRT1, SKA1, SLC2A1, SLC2A3, SLPI, SMAD3, SMARCA4, SOCS3, SOD2, SP1, SPP1, SPP2, SRC, SRGN, STAT1, STAT2, STAT3, TARM1, TCN1, TGFB1, TGFB2, THBS1, TIMP1, TIMP2, TLR2, TLR3, TLR4, TNF, TOP2A, TPI1, TPX2, TRIM21, TRIM50, TROAP, TTR, TYMS, TYROBP, UBA7, UBE2D2, UBE2F, UBE2L6, USP18, VCAM1, VCAN, VEGFA, VTN, WSB1, XAF1, XIAP, YWHAE, ZNRF2
Column: table6.xlsx-Hub_nodes_features-Table_S6_The_list_of_354_hub_nodes_and_the_interaction_network_consisting_of_these_354_nodes
Caption: Click here for additional data file

Genes (347): A2M, ABCA1, ACTA1, ACTN1, ADAM8, ADAR, ADCY1, AGT, AHR, AHSG, AKAP9, AKR1C3, AKT2, ALB, ANXA1, APLN, APOA1, APOA2, APOA4, APOB, APOE, APOH, APOM, AR, ARAF, ARG1, ARRB1, ASB10, ASB12, ASB15, ASB18, ASB2, ASB9, ATG7, AURKB, BCL2L11, BECN1, BMP2, BRAF, BST2, BUB1, BUB1B, C3, C4A, C4B, C5, C5AR1, C8A, CACNA1C, CACNA1D, CACNA1S, CACNB2, CACNB3, CAMK2B, CAMP, CASP3, CASP8, CASP9, CAT, CCK, CCL2, CCL20, CCL21, CCL3, CCL5, CCN1, CCN2, CCNA2, CCNB1, CCND1, CCR1, CCR2, CCR5, CCR9, CD14, CD177, CD36, CD44, CD53, CD80, CD93, CDC20, CDC45, CDCA2, CDH2, CDK1, CDKN2A, CENPE, CENPF, CEP55, CHI3L1, CHRDL1, CHRM2, CKAP2L, CLEC4D, CLEC5A, CLU, CNR1, CNR2, COL1A1, COL1A2, CP, CPB2, CRP, CTSG, CXCL1, CXCL10, CXCL2, CXCL3, CXCL5, CXCL8, CXCL9, CXCR2, CXCR6, CYBA, CYBB, CYP19A1, CYP1A1, CYP2E1, CYP7A1, DHX58, DLGAP5, DTX3L, EGFR, EIF2AK2, ELANE, ENO1, ESR1, F13A1, F13B, F2, F2RL2, F5, FADD, FBXO32, FBXO40, FBXW10, FCAR, FCGR2A, FERMT3, FGA, FGB, FGF23, FGFR3, FGG, FN1, FOXM1, FOXP3, FTCD, GAPDH, GBP2, GC, GNB3, GNG12, GPSM3, HCAR2, HCAR3, HELZ2, HERC6, HIF1A, HMGB1, HMMR, HMOX1, HP, HPGDS, HPX, HRC, ICAM1, IFI35, IFI44, IFI44L, IFIH1, IFIT1, IFIT2, IFIT3, IGFBP3, IGFBP5, IL10, IL13, IL18, IL1B, IL4, IL5, IL6, IRF5, IRF7, IRF9, IRS1, ISG15, ISG20, ITGA2, ITGAL, ITGAM, ITGAX, ITGB2, ITGB3, ITGB7, ITIH3, JAK2, KIF11, KIF20A, KIF23, KIF4A, KIT, LAMTOR1, LCAT, LCN2, LDHA, LDLR, LEP, LILRB2, LPA, LPL, LTF, MAP2K7, MAVS, MCEMP1, MED1, MGAM, MKI67, MMP2, MMP8, MMP9, MPO, MTHFR, MTOR, MX1, MX2, MYC, MYD88, NCOA1, NCOA2, NDC80, NFKB1, NGF, NLRP3, NOTCH1, NR1H4, NR3C1, OAS2, OASL, OLR1, OPRK1, ORM1, OSCAR, PARP12, PBK, PCNA, PCSK9, PENK, PF4, PGR, PIK3CA, PIK3R1, PKLR, PKM, PLAU, PLAUR, PLD1, PLG, PLK1, PML, PON1, PPARA, PPP1CC, PPP2CA, PRKCA, PRKCB, PROC, PROS1, PSMA1, PSMB8, PTEN, PTGS2, PTPRC, PTX3, RAB44, RACGAP1, RETN, RIGI, RIPK1, RNF213, RNF34, RPS27A, RSAD2, RTP4, RXRA, S1PR4, SDC1, SDC4, SELL, SELP, SERPINA1, SERPINA10, SERPIND1, SERPINE1, SERPINF2, SERPING1, SHCBP1, SKA1, SLC2A1, SLPI, SMAD3, SMARCA4, SOCS3, SOD2, SP1, SPP1, SPP2, SRC, SRGN, STAT1, STAT2, STAT3, TARM1, TCN1, TGFB1, TGFB2, THBS1, TIMP1, TIMP2, TLR2, TLR3, TLR4, TNF, TOP2A, TPI1, TPX2, TRIM21, TRIM50, TROAP, TTR, TYMS, TYROBP, UBA7, UBE2D2, UBE2F, UBE2L6, VCAM1, VCAN, VEGFA, VTN, WSB1, XAF1, XIAP, YWHAE, ZNRF2
Column: table6.xlsx-Hub_node_direct_interactions-Node1
Caption: Click here for additional data file

Genes (342): A2M, ABCA1, ACTA1, ACTN1, ADAM8, ADAR, ADCY1, AGT, AHR, AHSG, AKAP9, AKR1C3, AKT2, ALB, ANXA1, APLN, APOA1, APOA2, APOA4, APOB, APOE, APOH, APOM, AR, ARAF, ARG1, ARRB1, ASB10, ASB12, ASB15, ASB18, ASB2, ASB9, ATG7, AURKB, BCL2L11, BECN1, BMP2, BRAF, BST2, BUB1, BUB1B, C3, C4A, C5, C5AR1, C8A, CACNA1C, CACNA1D, CACNA1S, CACNB2, CACNB3, CAMP, CASP3, CASP8, CASP9, CAT, CCK, CCL2, CCL20, CCL21, CCL3, CCL5, CCN1, CCN2, CCNA2, CCNB1, CCND1, CCR1, CCR2, CCR5, CCR9, CD14, CD177, CD36, CD44, CD53, CD80, CD93, CDC20, CDC45, CDCA2, CDH2, CDK1, CDKN2A, CENPE, CENPF, CEP55, CHI3L1, CHRDL1, CHRM2, CKAP2L, CLEC4D, CLEC5A, CLU, CNR1, CNR2, COL1A1, COL1A2, CP, CPB2, CRP, CTSG, CXCL1, CXCL10, CXCL2, CXCL3, CXCL5, CXCL8, CXCL9, CXCR2, CXCR6, CYBA, CYBB, CYP19A1, CYP1A1, CYP7A1, DHX58, DLGAP5, DTX3L, EGFR, EIF2AK2, ELANE, ENO1, ESR1, F13A1, F13B, F2, F2RL2, F5, FADD, FBXO32, FBXO40, FBXW10, FCAR, FCGR2A, FERMT3, FGA, FGB, FGF23, FGFR3, FGG, FN1, FOXM1, FOXP3, FSTL3, FTCD, GAPDH, GBP2, GC, GNB3, GNG12, GPSM3, HCAR2, HCAR3, HELZ2, HERC6, HIF1A, HMGB1, HMMR, HMOX1, HP, HPGDS, HPX, HRC, ICAM1, IFI44, IFI44L, IFIH1, IFIT1, IFIT2, IFIT3, IGFBP3, IGFBP5, IL10, IL13, IL18, IL1B, IL4, IL5, IL6, IRF5, IRF7, IRF9, IRS1, ISG15, ISG20, ITGA2, ITGAL, ITGAM, ITGAX, ITGB2, ITGB3, ITGB7, ITIH3, JAK2, KEAP1, KIF11, KIF20A, KIF23, KIF4A, KIT, LAMTOR1, LCAT, LCN2, LDHA, LEP, LILRB2, LPA, LPL, LTF, MAP2K7, MCEMP1, MED1, MGAM, MKI67, MMP2, MMP8, MMP9, MPO, MTHFR, MTOR, MX1, MX2, MYD88, NCAPH, NCOA1, NCOA2, NDC80, NFKB1, NGF, NLRP3, NOTCH1, NR3C1, OAS2, OASL, OLR1, OPRK1, ORM1, PARP12, PBK, PCNA, PCSK9, PENK, PF4, PGR, PIK3CA, PIK3R1, PKLR, PKM, PLAU, PLAUR, PLD1, PLG, PLK1, PML, PON1, PPARA, PPP1CC, PPP2CA, PPP2CB, PRKCA, PRKCB, PROC, PROS1, PSMA1, PSMB8, PTEN, PTGS2, PTPRC, PTX3, RACGAP1, RETN, RIGI, RIPK1, RNF213, RNF34, RPS27A, RSAD2, RTP4, RXRA, S1PR4, SDC1, SDC4, SELL, SELP, SERPINA1, SERPINA10, SERPIND1, SERPINE1, SERPINF2, SERPING1, SHCBP1, SIRT1, SKA1, SLC2A1, SLC2A3, SLPI, SMAD3, SMARCA4, SOCS3, SP1, SPP1, SPP2, SRC, SRGN, STAT1, STAT2, STAT3, TARM1, TCN1, TGFB1, TGFB2, THBS1, TIMP1, TIMP2, TLR2, TLR3, TLR4, TNF, TOP2A, TPI1, TPX2, TRIM21, TRIM50, TROAP, TTR, TYMS, TYROBP, UBA7, UBE2D2, UBE2L6, USP18, VCAM1, VCAN, VEGFA, VTN, WSB1, XAF1, XIAP, YWHAE, ZNRF2
Column: table6.xlsx-Hub_node_direct_interactions-Node2
Caption: Click here for additional data file

Genes (116): ADCY1, AGT, AHSG, ALB, ANXA1, APOA1, APOA2, APOB, APOE, AR, ATG7, C3, C5AR1, CASP3, CCL2, CCL5, CCNA2, CCND1, CCR1, CCR2, CCR5, CD44, CD80, CDH2, CDK1, CHRM2, CLU, CP, CRP, CXCL1, CXCL10, CXCL2, CXCL8, CXCL9, CXCR2, CYBB, EGFR, ELANE, ESR1, F2, F5, FGA, FGB, FGF23, FGG, FN1, FOXM1, GAPDH, GNB3, GNG12, HIF1A, HMOX1, HP, ICAM1, IFIH1, IFIT3, IL10, IL13, IL1B, IL4, IL6, IRF5, IRF7, IRF9, ITGAM, ITGAX, ITGB2, ITGB3, JAK2, LEP, MMP2, MMP9, MTOR, MYC, MYD88, NFKB1, NOTCH1, ORM1, PENK, PF4, PIK3CA, PIK3R1, PLAU, PLAUR, PLG, PPP2CA, PROC, PSMB8, PTEN, PTGS2, PTPRC, RETN, RIGI, RPS27A, SERPINA1, SERPINE1, SIRT1, SMAD3, SOCS3, SPP1, SRC, STAT1, STAT2, STAT3, TGFB1, THBS1, TIMP1, TLR2, TLR3, TLR4, TNF, TRIM21, UBE2D2, VCAM1, VCAN, VEGFA
Column: table7.xlsx-Table_S7-Table_S7_Topological_features_of_major_hubs_screened_from_the_disease-target_PPI_network
Caption: Click here for additional data file

Paper: PMC7982744 (part 2 of 2)
